Gene lists read by software from the paper's tables and supplementary files (Rummagene). Names were converted to human gene symbols, whatever the organism studied; row order is not kept.

Genes (30): PRKCB, IFNG, PIK3R1, RPS6KB1, STAT3, TNFRSF1A, IL1B, MAPK1, GSK3B, AKT2, TRAF6, KRAS, TNF, MAPK14, EGFR, MTOR, IGF1R, TP53, BCL2, SOS1, PTEN, MAPK8, PIK3CA, PRKCA, IL6, CXCL8, CASP8, AKT1, IGF1, PIK3CD
Column: SYB2-19-e12110.nxml-TABLE_2-Gene

Genes (30): MAPK8, NOS2, TP53, PTEN, PRKCA, MAPK1, SOS1, GSK3B, IL6, KRAS, BCL2, MAPK14, CXCL8, PTGS2, TNFRSF1A, ITPR3, MTOR, AKT2, TNF, EP300, PRKCB, ATF4, PIK3CA, AKT1, HMOX1, EGFR, PIK3CD, IL1B, PIK3R1, STAT3
Column: SYB2-19-e12110.nxml-TABLE_2-Gene_1

Genes (30): GSK3B, TNF, IFNG, PIK3CA, AKT2, TNFRSF1A, AKT1, ITPR3, MAPK8, EGFR, MAPK14, CXCL8, PRKCB, MAPK1, SOS1, MTOR, INS, TP53, IL6, IGF1, IGF1R, PIK3CD, KRAS, RPS6KB1, CASP8, ATF4, BCL2, PRKCA, IL1B, PIK3R1
Column: SYB2-19-e12110.nxml-TABLE_2-Gene_2

Genes (30): PIK3CA, PTEN, BCL2, EGFR, PIK3CD, AKT1, PRKCB, RPS6KB1, CASP8, SOS1, TNF, IFNG, GSK3B, ATF4, PTGS2, AKT2, MTOR, PIK3R1, PRKCA, MAPK14, IL1B, ITPR3, CXCL8, TP53, STAT3, KRAS, MAPK1, MAPK8, IL6, TNFRSF1A
Column: SYB2-19-e12110.nxml-TABLE_2-Gene_3

Genes (12): TNF, PRKCA, AKT2, PIK3R1, IL6, MAPK8, PIK3CD, KRAS, AKT1, PIK3CA, MAPK1, MTOR
Column: SYB2-19-e12110.nxml-TABLE_3-Gene

Paper: PMC11821747
